Paper: PMC6944215
Source: Rummagene, which extracts columns of genes from supplementary tables. Genes are given as human symbols even where the study used another organism, and not in the table's order.

Column: kfz214_supplementary_materials.docx-2-AATK
Caption: from the different sources were compiled using the common name “BPF,” and various synonyms (**Supplementary Table 1**)  Click here for additional data file
Genes (49): ACE, ACHE, ADCY1, ADCY2, ADCY3, ADCY5, ADCY8, ADRB2, AGXT, AHR, AJAP1, AKAP12, AKR1B1, AKT1, AKT3, ALOX12, ANKRD27, APOL2, APOOL, APP, AR, ARHGEF10L, ARRB1, ARRB2, ARVCF, AVPR2, BACE2, BARX2, BCAS2, BDNF, BLVRA, BOC, BTG1, CA9, CABYR, CADPS2, CALY, CASP3, CAT, CBLL1, CCND1, CCNE1, CD164, CD6, CDC42SE2, CDH1, CDH11, GRK2, QNG1

Column: kfz214_supplementary_materials.docx-2-CDH2
Caption: from the different sources were compiled using the common name “BPF,” and various synonyms (**Supplementary Table 1**)  Click here for additional data file
Genes (43): CDH4, CDK5, CDK5RAP1, CDON, CEP135, CHD6, CHRNA7, CLIC6, CLXN, CMC4, CMTM3, COL25A1, COLQ, COMT, CREB3, CREB3L4, CROCC, CUEDC2, CYP11B1, CYP11B2, CYP17A1, CYP1A2, CYP2C19, CYP2C9, CYP2E1, CYP3A4, CYP51A1, DAP3, DBH, DDC, DLC1, DMTF1, DRD1, DRD3, DSG3, DUSP1, ECD, ECE1, EFCAB6, EGLN2, EGR1, INS-IGF2, SYN2

Column: kfz214_supplementary_materials.docx-2-ENSG00000187621
Caption: from the different sources were compiled using the common name “BPF,” and various synonyms (**Supplementary Table 1**)  Click here for additional data file
Genes (45): CIP2A, EPM2A, ERAS, ESR1, ESR2, ESRRB, FAIM2, FAP, FBXL12, FBXO30, FOS, FOXE1, FRAT1, FRAT2, FXYD3, FZR1, GNAL, GNPAT, GPR26, GRAMD2B, GRK5, GSK3B, H1-6, HAL, HIF1A, HIF3A, HLA-DRA, HMMR, HNF4G, HPD, HR, HTR1A, HTR1B, HTR1D, HTR2A, HTR2C, HTR4, HTR5A, HTR6, IDE, IFI27, JMJD1C, KCNK2, KLK6, MTG2

Column: kfz214_supplementary_materials.docx-2-KLRG1
Caption: from the different sources were compiled using the common name “BPF,” and various synonyms (**Supplementary Table 1**)  Click here for additional data file
Genes (48): IRAG2, LEMD3, LMNB2, LMTK2, MALL, MAOA, MAOB, MAPK1, MAST4, MKLN1, MOK, MRPL28, MRPL43, MT1A, MTCP1, MYC, NAA50, NAB1, NAB2, NCOA2, NCOA4, NCOA7, NECAB3, NEUROG1, NFE2L2, NPAT, NR0B1, NR0B2, NR1I2, NR1I3, NR2F6, NR3C1, NR4A1, NRBF2, NSD1, OASL, OPN1LW, PARP10, PAX6, PDE10A, PDE5A, PGR, PIK3CA, PIK3CG, PLA2G10, PLA2G12A, PLA2G2A, PLA2G2D

Column: kfz214_supplementary_materials.docx-2-PLA2G2E
Caption: from the different sources were compiled using the common name “BPF,” and various synonyms (**Supplementary Table 1**)  Click here for additional data file
Genes (46): PLA2G2F, PLA2G3, PLA2G5, PLAGL1, PLAUR, PLCB2, PLCB3, PNRC1, PNRC2, PON2, POR, POU1F1, POU2F1, POU4F1, POU4F2, PPARA, PPARD, PPARG, PPARGC1B, PPP1R1B, PRADC1, PRDM2, PREB, PRIMA1, PRMT2, PSMC3IP, PTGS2, PTMS, PUM1, QPCTL, R3HDM2, RAB2B, RAB30, RAX, RCVRN, RFX4, RGS22, RHBDF2, RMDN1, RPAIN, RPL7L1, RXRG, S1PR1, S1PR3, SEC14L2, SH2D3C

Column: kfz214_supplementary_materials.docx-2-SIPA1L2
Caption: from the different sources were compiled using the common name “BPF,” and various synonyms (**Supplementary Table 1**)  Click here for additional data file
Genes (49): DRC5, SLC16A2, SLC47A1, SLC9A5, SMAD1, SMG9, SMPD2, SNAI2, SNCA, SNCAIP, SNCB, SNRNP27, SOX2, SOX3, SPDEF, SREBF1, SSX4B, STAC3, STARD7, STOML3, SURF2, SYN3, SYNE2, TBC1D15, TBX5, TCF20, TCL1A, TCL1B, TH, THEM4, THRA, THRB, TM2D1, TMBIM1, TMEM68, TPPP, TRH, TRIB1, TRIM59, TSGA10, UGT2B7, UXS1, VDR, VHLL, VSX2, WIPI1, WNK3, XBP1, ZBTB44

Column: kfz214_supplementary_materials.docx-2-ZFP36L1
Caption: from the different sources were compiled using the common name “BPF,” and various synonyms (**Supplementary Table 1**)  Click here for additional data file
Genes (6): ZNF251, ZNF398, ZNF418, ZNF510, ZNF90, ZSCAN4

Column: kfz214_supplementary_materials.docx-3-geneSymbol
Caption: from the different sources were compiled using the common name “BPF,” and various synonyms (**Supplementary Table 1**)  Click here for additional data file
Genes (286): ACE, ACHE, ADCY1, ADCY2, ADCY3, ADCY5, ADCY8, ADRB2, AGXT, AHR, AJAP1, AKAP12, AKR1B1, AKT1, AKT3, ALOX12, ANKRD27, APOL2, APOOL, APP, AR, ARHGEF10L, ARRB1, ARRB2, ARVCF, AVPR2, BACE2, BARX2, BCAS2, BDNF, BLVRA, BOC, BTG1, CA9, CABYR, CADPS2, CALY, CASP3, CAT, CBLL1, CCND1, CCNE1, CD164, CD6, CDC42SE2, CDH1, CDH11, CDH2, CDH4, CDK5, CDK5RAP1, CDON, CEP135, CHD6, CHRNA7, CLIC6, CLXN, CMC4, CMTM3, COL25A1, COLQ, COMT, CREB3, CREB3L4, CROCC, CUEDC2, CYP11B1, CYP11B2, CYP17A1, CYP1A2, CYP2C19, CYP2C9, CYP2E1, CYP3A4, CYP51A1, DAP3, DBH, DDC, DLC1, DMTF1, DRC5, DRD1, DRD3, DSG3, DUSP1, ECD, ECE1, EFCAB6, EGLN2, EGR1, EPM2A, ERAS, ESR1, ESR2, ESRRB, FAIM2, FAP, FBXL12, FBXO30, FOS, FOXE1, FRAT1, FRAT2, FXYD3, FZR1, GNAL, GNPAT, GPR26, GRK5, GSK3B, H1-6, HAL, HIF1A, HIF3A, HLA-DRA, HMMR, HNF4G, HPD, HR, HTR1A, HTR1B, HTR1D, HTR2A, HTR2C, HTR4, HTR5A, HTR6, IDE, IFI27, IRAG2, JMJD1C, KCNK2, KLK6, KLRG1, LEMD3, LMNB2, LMTK1, LMTK2, MALL, MAOA, MAOB, MAPK1, MAST4, MKLN1, MOK, MRPL28, MRPL43, MT1A, MTCP1, MYC, NAA50, NAB1, NAB2, NCOA2, NCOA4, NCOA7, NECAB3, NEUROG1, NFE2L2, NPAT, NR0B1, NR0B2, NR1I2, NR1I3, NR2F6, NR3C1, NR4A1, NRBF2, NSD1, OASL, OPN1LW, PARP10, PAX6, PDE10A, PDE5A, PGR, PIK3CA, PIK3CG, PLA2G10, PLA2G12A, PLA2G2A, PLA2G2D, PLA2G2E, PLA2G2F, PLA2G3, PLA2G5, PLAGL1, PLAUR, PLCB2, PLCB3, PNRC1, PNRC2, PON2, POR, POU1F1, POU2F1, POU4F1, POU4F2, PPARA, PPARD, PPARG, PPARGC1B, PPP1R1B, PRADC1, PRDM2, PREB, PRIMA1, PRMT2, PSMC3IP, PTGS2, PTMS, PUM1, QNG1, QPCTL, R3HDM2, RAB2B, RAB30, RAX, RCVRN, RFX4, RGS22, RHBDF2, RMDN1, RPAIN, RPL7L1, RXRG, S1PR1, S1PR3, SEC14L2, SH2D3C, SIPA1L2, SLC16A2, SLC47A1, SLC9A5, SMAD1, SMG9, SMPD2, SNAI2, SNCA, SNCAIP, SNCB, SNRNP27, SOX2, SOX3, SPDEF, SREBF1, SSX4B, STAC3, STARD7, STOML3, SURF2, SYN3, SYNE2, TBC1D15, TBX5, TCF20, TCL1A, TCL1B, TH, THEM4, THRA, THRB, TM2D1, TMBIM1, TMEM68, TPPP, TRH, TRIB1, TRIM59, TSGA10, UGT2B7, UXS1, VDR, VHLL, VSX2, WIPI1, WNK3, XBP1, ZBTB44, ZFP36L1, ZNF251, ZNF398, ZNF418, ZNF510, ZNF90, ZSCAN4
